Paper: PMC12579816
Source: Rummagene, which extracts columns of genes from supplementary tables. Genes are given as human symbols even where the study used another organism, and not in the table's order.

Column: 12929_2025_Article_1191.nxml-Table_2-Target_Genes
Genes (6): CD274 CD40 CD5 IRF8 NDRG2 WDFY4
